Paper: PMC4987284 (part 3 of 3)
Gene lists read by software from the paper's tables and supplementary files (Rummagene). Names were converted to human gene symbols, whatever the organism studied; row order is not kept.

Column: mmc4.xlsx-0_VAFdiff_in_ER-_breast-Gene
Caption: Figure 1F; cosmic census genes with high variant allele fraction difference in ER-ve cancers; **Table S3**  Table S3. COSMIC Cancer Genes Containing Mutations with Positive Variant Allele Fraction Difference in ER-ve Cancers
Genes (182): PTCH1, MYH9, BAP1, KNL1, CRTC1, PIK3CA, SMARCE1, SMARCA4, FGFR1, MAP2K1, BRCA2, NTRK3, SFPQ, DDX10, UBR5, IL6ST, ASPSCR1, ZCCHC8, KDM5C, LRIG3, RAD21, CREBBP, ERBB3, KDM5A, TSC2, CTNNB1, CLTC, BCOR, CEP89, FH, AKAP9, ETV6, MYB, THRAP3, FANCG, DNMT3A, CCNE1, FANCA, MLLT3, PIK3R1, RNF213, ABL1, DAXX, GNA11, BCL11A, EPS15, STAG2, STAT3, EIF3E, JAK2, FLT4, EIF4A2, MAP2K2, ATF1, RHOA, NUMA1, ARID1A, SPECC1, KMT2D, TCF12, ACSL3, TRIM24, NOTCH1, TRRAP, STAT6, PRKAR1A, RBM15, FANCE, CNTRL, GOLGA5, CYLD, LPP, AFF4, KMT2C, RNF43, NFKB2, TPM3, BUB1B, CDK12, NUP98, EZH2, TPR, SMO, STIL, TCEA1, BRD4, CLIP1, MSI2, FANCF, ZNF384, NFIB, AFDN, ELN, NCOA1, RPN1, NBN, SPOP, ERCC3, AKT1, PPFIBP1, HLF, PTEN, MSH6, ARHGEF12, EXT2, NIN, NDRG1, EXT1, CIC, CASP8, BCL9, AXIN1, DDB2, KAT6B, FBXW7, GOPC, STAT5B, APC, EGFR, NSD1, CBL, ASXL1, ARID1B, HSP90AB1, MED12, RANBP2, NUP214, TFE3, ABL2, FANCD2, POLE, HNRNPA2B1, CDH1, RECQL4, CHIC2, MDM2, PMS1, CNOT3, PALB2, ATIC, PER1, PCSK7, CD79B, ERBB2, CCNB1IP1, TP53, ATP1A1, TFG, CARS1, PPP2R1A, SYK, EP300, FUS, STRN, HIP1, ATR, PDE4DIP, CAMTA1, XPO1, PLCG1, SMARCB1, NSD2, AFF1, CBLB, WRN, TET2, FGFR2, TET1, CBLC, CCND2, FGFR4, FUBP1, HOOK3, SETD2, NCOR1, ATM, SS18, TRAF7, MLLT10, KMT2A, COX6C, BCL10
